Paper: PMC5517520 (part 47 of 64)
Source: Rummagene, which extracts columns of genes from supplementary tables. Genes are given as human symbols even where the study used another organism, and not in the table's order.

Column: 41598_2017_5960_MOESM3_ESM.xlsx-Supplementary_Table_3-Unnamed_43
Caption: kinase substrates from PhosphoSitePlus6, we generated high, medium and low stringency consensus motifs for **3**  Supplementary Table 3
Genes (671): TMEM131, SBF1, MICAL2, RNPS1, TENT4A, RGS12, KCNC3, SLC7A4, RUSC1, CDCA4, POC5, ZCCHC2, PNPLA1, IGDCC4, MTFR2, SCARA3, RERE, LCORL, SYN1, CDK13, ISL2, CCNP, ACD, CLSTN1, ZNF318, APBB3, KIF21A, EPB41L1, MAST3, TCOF1, SNPH, AJM1, E2F4, PRC1, PRR5-ARHGAP8, RETREG3, PLEKHG1, JADE2, LMOD2, KAT2A, CGB7, LAMA2, PAN3, MMP21, MYPOP, ELFN1, CSF3R, PWWP2A, RAD18, KIAA1671, QPCTL, BIN2, VASN, CARMIL1, CEBPA, RFLNA, MTRR, XIRP2, RPAIN, TMEM278, STBD1, PABIR2, BCL2L12, ROBO4, FAM47C, DCAF10, STK32C, PHF23, CIC, BCORL1, TNKS, ARHGAP20, ARHGEF15, ADAMTS7, SPATA31G1, CDC42EP1, OTOG, MBD6, KCNAB2, EP400, PERM1, SCARF2, GLI4, DMXL1, RNFT1, TPR, GAK, ZBTB22, ARHGAP4, ADD1, USP49, MUC16, DOC2B, ZNF408, FOXS1, EFNB2, NBEAL2, EXD3, TAF6, ZMYM6, NFATC4, PRR22, BTBD2, LRP2, KLF16, WNK4, CCDC74A, FMNL1, TTC9B, AHCTF1, BEGAIN, ANKS6, IFFO1, HASPIN, PRR36, GOLGA3, LAMP5, RALGAPA2, KLF6, CCDC97, POU4F2, VPS13B, PRR12, GRID2IP, USH2A, SHANK3, BACE2, ALKAL1, SRRM1, PAX8, MMP15, CASKIN1, CDHR5, TBX20, PLEKHA6, TSC1, KSR1, FAM114A1, TLE4, MAP3K10, NR4A3, ACLY, RIN2, PPP1R26, APC, CCDC13, PCBP4, MCM4, POM121, POLL, KMT2D, RTEL1, MAP3K11, EPN1, ZNF831, THAP7, MARCO, TEF, CHRNA3, PTHLH, ARHGEF5, SELENOV, CCDC177, RELL1, LRRC37A2, MLXIP, SORBS2, RGL2, F8, PTPRC, SLCO4A1, TET2, COL2A1, NUTM1, SNX21, KANK4, TRIM33, ARHGAP8, GHRHR, CENPA, FBXO41, PRAG1, KCNC2, WWC2, SHE, FRMPD3, EMSY, ZBTB12, MIDN, NACA, PLEC, DLX6, RBBP6, HHIPL1, CNPPD1, NKX1-2, ARID1B, MYBPC3, BUB1B-PAK6, WASF2, SCRIB, MATCAP1, FAM178B, CHAMP1, STAC, PPP1R18, RSBN1L, NUTM2F, ZNF580, WIZ, PKD1, SRRM2, CUL7, FBXO42, MAST1, DDX11, CCND3, RALGDS, SCRT2, PRR14, SLFN5, SUCO, MICALL2, ZNF526, TOR4A, ABCA2, CCDC74B, ZBTB2, TSLIG2, SMTN, KDM4D, PHLDB1, MICALL1, GPR179, EMILIN1, CDC42BPA, FAM53A, C17orf100, RUSC2, SMTNL2, ZC3H4, TFAP4, RAPH1, COL4A3, HCN2, MTCL3, SSC5D, PPP4R3A, IER5L, TSC2, PPP1R15A, DOT1L, SYNPO2L, GMEB2, GRB10, PRRC2C, COL11A1, XKR4, NRG1, NSD1, RNF217, NFATC3, IRS4, FAM117B, PKMYT1, AKIRIN1, CCDC174, ASXL2, EPOP, DCLK1, NEK4, DCST2, FYCO1, CDIP1, TMPRSS13, ZNF648, ADRB1, SIM2, TRARG1, GON4L, ZSWIM5, CELSR1, CBLB, RLIM, CORO7, COL16A1, MAPT, BRD2, PLPP6, SETD1B, HIVEP2, ZBTB32, ADCY6, HERC2, VSIR, TCF3, SYNJ1, WIPF3, DENND4B, B3GALT4, TNK2, DENND2A, SENP6, BRSK2, EGR4, GAS2, SUPT20H, CGB3, SP8, LURAP1, RAB11FIP5, SZT2, SH3BP1, COL14A1, WNT6, LRRC37A3, SORCS2, NUTM2G, TNRC18, FOXC1, FAM47A, AEBP2, HR, LRRK1, BOC, MADCAM1, IRS2, DMWD, MLLT6, BRSK1, SOX11, MAGEC3, PUF60, UBE3C, OGFR, MBL2, TAGAP, JPH4, RIMBP3, SLC49A3, GLIS2, ZBTB45, RTL4, KNDC1, COP1, FAM110C, TCEA3, CCDC39, KIF12, ATXN7, MAST2, BCL3, ZBTB4, CDT1, HEATR6, MGA, DDIT4, C16orf96, KMT2A, ZAN, LMLN, FAM117A, COL3A1, MTCL1, MAP1S, E2F2, CXCL6, NR4A1, ENPEP, SNX33, TAB1, NEURL1B, LSR, NCCRP1, DYSF, SATB2, WIPF2, THOC2, SYMPK, ZNF579, PRG4, PRRC2A, BCLAF1, ZYX, SRCAP, ZNF511, SCEL, KCNA3, JMY, COL12A1, KANK2, PALLD, GIGYF1, COL6A6, LHX8, NCOA3, NAF1, PRCC, LPA, BIN1, ZFHX2, NUP214, WIPF1, CLEC16A, HOXC4, SCAF1, PPP1R14C, ZNF142, RCSD1, EVI5, ADM2, XIRP1, FZD2, GRIK4, ZFP36L2, CIZ1, TRAF1, FHIP1B, MUC2, RB1, SNAI1, WDR62, BAHCC1, RIMBP3B, PRR23D1, PRB2, KIFC2, SHANK1, ANO8, PODXL, PHF21B, TBC1D10B, ARHGAP33, H1-10, CDKN2AIP, CRK, ADGRB2, PPP2R3A, DISC1, REXO1, ZNF469, KLHL1, WWC3, PLXNB3, ZFHX4, POLR2A, KLF4, AP2A1, PDCD4, SOX9, ADARB1, CAMTA2, ZXDC, KRT35, MMP23B, CACNA1H, MRC2, COL28A1, MYO15A, LRFN3, CIPC, PARVA, PPP1R37, PIK3C3, LIG3, RAD9A, PPFIA1, ACBD3, UBE4B, KSR2, PLEKHN1, SRRM3, COL27A1, COL7A1, DBP, ANO2, PER1, TEAD2, IER5, C9orf40, TEX2, KRTAP4-16, DAB2IP, PDZD4, DENND2B, WNK1, ZNF205, ADGRF3, MFSD12, KANSL3, PLK5, BRI3BP, TCF4, TMEM74, MUC4, UVSSA, CD46, SEMA3B, SLC4A1AP, MED13L, DOCK1, MYO16, TMEM245, SNCAIP, GAS2L2, C6orf136, PI4K2A, VAX2, PROSER3, RAB11FIP1, DOP1B, SPEG, LIPE, VPS9D1, COL6A3, TLK1, TMEM132A, WAS, CCNT2, SH3BP2, PIAS3, NKX6-1, TBC1D4, IGFBP6, CGB2, PAXBP1, WNK3, MNT, PPP2R5B, PCGF6, FAM47B, RARB, KMT2B, COL4A1, ADD2, ZNF703, TRAPPC12, DPM1, RNF223, MPRIP, IRX3, SLC34A1, PRR7, RGL3, NAV1, TGFBR3L, EPSTI1, ZMYM3, LBR, GBF1, KCTD15, LTBP4, ETV1, BCOR, CGB1, PACS2, ADGRV1, RIMBP3C, EVL, CCDC34, BCAS3, PHF1, SSTR1, MAP7D1, GLIS1, E2F1, MLXIPL, PRDM2, PIKFYVE, TRIL, FOXD1, CHRD, LAMP1, INSM2, ARID4B, CACNA1C, CDC42EP5, COL4A5, TPRN, TBX18, CD68, ASAP3, PKD2, INPP5J, ESPN, ATF5, ARHGEF18, CHIC1, TRPC1, SAP130, FOXB1, TLE2, ZNF444, BTBD18, SCYL2, FAM217B, IQSEC1, NCOR2, SPEF2, CNGB1, ADD3, GRHL3, PAXX, RTN1, P2RY2, EIF3F, BCL11A, TENT4B, HOXB2, DLX2, MYO18A, KRABD3, PRR30, ZNF79, SIRT2, MICAL3, DOK2, KBTBD11, ZC3H18, NFKB2, PRB1, ZFPM1, ALPK3, DACT2, SEM1, OXR1, IRS1, TMEM266, MYC, FBXO10, BSN, KDM6B, NCR3LG1, LRFN1, PRDM6, ZIC5, TNS1, MORC2, TUT1, SEZ6L2, FYTTD1, GTF3A, FOXO3, HS3ST4, TSEN54, TOX2, AGAP2, FZR1, MAP1B, HCN4, ARHGEF40, USP31, PHACTR3, GRIK5, SLX4, DLG5, AGRN, MLLT10, TSC22D1, NDEL1, PHRF1, ICE1, AKIRIN2, NFRKB, EIF4G1, CCDC88C, FUT4, PRKN, PHC1, BTBD1, PRR23D2

Column: 41598_2017_5960_MOESM3_ESM.xlsx-Supplementary_Table_3-Unnamed_48
Caption: kinase substrates from PhosphoSitePlus6, we generated high, medium and low stringency consensus motifs for **3**  Supplementary Table 3
Genes (6): TAGLN2, TMEM63B, BLTP2, TCFL5, CCNY, PPP1R2

Column: 41598_2017_5960_MOESM3_ESM.xlsx-Supplementary_Table_3-Unnamed_51
Caption: kinase substrates from PhosphoSitePlus6, we generated high, medium and low stringency consensus motifs for **3**  Supplementary Table 3
Genes (616): MUC2, PER1, TOX2, VWA5B2, PPP4R3A, BICRA, EP300, PRR36, ENDOV, SFPQ, SUPT20H, HCN4, MAST2, ACRBP, OR7C1, AKIRIN2, SNAI1, TSC22D2, POM121, NUTM1, MUC6, COL6A3, GAS2L1, ZFHX2, TRIOBP, VEGFB, TRIM33, COL18A1, MYPOP, PCGF6, XIRP1, GARIN5B, KRTAP4-16, GPR143, NKX3-1, VCPIP1, EMSY, MEI1, KLF6, NFATC3, MED13L, ZNF48, RIPOR1, INPP5D, GLCCI1, CACNA1H, DLX6, KANK4, KSR1, LMTK3, CCDC78, PAN3, SORBS2, DUS3L, AMMECR1, ZPR1, PHACTR3, CAMTA2, KDM6B, ADRB1, ERN1, BICDL2, ZIC5, PKNOX2, HIF3A, UBAP1L, HCN2, TSC1, KLF16, MLXIP, POM121C, STAC, CDT1, AKIRIN1, MAPKBP1, COL16A1, TGFBR3L, AHCTF1, TPRN, PARP1, PRKD2, ZC3H13, ZNF444, MBD5, IRF7, GAK, BSN, MLLT10, ZNF750, ICE1, COL2A1, KCNK10, CNGB1, AGRN, SENP6, ADARB1, PCBP4, ZYX, ADCYAP1, PPFIA3, POLR2A, PKD2, SMTNL2, PDCD6IP, ANO8, GRIK4, SYMPK, ZC3H18, NOL4L, BAZ2B, DLAT, SPNS2, PLEKHA4, MAP3K11, FSAF1, GPATCH8, B4GALNT4, BRI3BP, EXD3, TOX4, MCRS1, NYAP2, SEZ6L2, CDC42EP1, ZBTB4, DRD4, MADCAM1, NPIPB8, LRFN1, SSC5D, GMEB2, JMY, USP36, TNFRSF13C, RSBN1L, COL27A1, HOXC4, XRCC1, PRRC2C, ZNF592, NPIPB6, SOX9, RFLNA, YEATS2, CCDC102A, SHANK2, MAP7D1, CIPC, NOTCH4, SIRT2, TEX2, PPP2R5B, NUP153, MLXIPL, MLX, PLPP6, ADRM1, MBL2, PPP1R18, ZNF575, MIXL1, FOXS1, NTSR1, XKR4, CAVIN3, MPDU1, TLE4, MUC5B, TSC2, PPP1R12B, RNPS1, FZR1, SATB2, MUC3A, ARMC5, GGA3, KANK2, MICALL1, MAP3K10, FBH1, THRAP3, SH3BP1, TENT4B, GRIK5, CHIC1, COL4A5, ARHGEF40, SUGP1, LIG3, TNKS, SIX2, NEDD4L, DENND2A, ARHGEF26, SLX4, HTT, KLHL1, KIF26B, XIRP2, FBXO41, OBI1, CDC42BPA, EML3, REXO1, CDC27, TANC2, DLG3, MMP11, FZD8, KSR2, SNAP91, NR4A3, CHRD, MAST3, PROSER3, FAM53A, ARHGEF15, DGKK, CNTNAP1, PLTP, EIF4G1, CCDC74B, BAHCC1, SYNJ1, TBX15, TNNI3K, KMT2D, CELSR1, STAC2, GGN, LTN1, PITPNM2, BRSK1, CDCA5, WIPF3, TRIP12, CDC42EP4, CDK2AP2, THPO, RAPH1, ZC3H4, TLE3, ZMYM3, KIF21A, MUC5AC, ASTN2, FAM13B, SNX21, ZNF512B, TBC1D17, MRPL27, MYCBP2, EIF3F, ZCCHC2, NPDC1, TMC2, APBB1IP, MCM4, KANSL1L, COL3A1, DACT2, EDA, TOGARAM2, TCEA3, PIM2, AKT1S1, RNF223, B3GALT4, SSTR1, SLC7A4, PPP1R15A, LRFN3, PODXL, COL7A1, RNFT1, CACNA1C, TMEM131, SHKBP1, RTN4, SYDE1, POU6F1, HACD1, KLRG2, ZC3H3, ARHGEF18, KRT73, MUC16, NELFA, AMPH, AMMECR1L, SLC2A4RG, PLEKHA6, TSC22D1, NFATC4, ZFHX3, CEACAM4, EVI5, TMEM132A, SPATA31G1, CDKN2AIP, KMT2A, GRID2IP, ETV1, LSM11, ING1, COL19A1, DRC8, LRRC37A3, KMT5C, IFRD2, HOXB3, KRABD3, LRRK1, PLXNB1, CCDC177, SNX30, LBR, OLFML2A, CCDC74A, PALLD, RFX1, MAN2C1, ACR, CRH, CLIP3, KCNQ1, ZBTB45, MED13, MUC3B, IER5, ACLY, HHIPL1, LHX8, MAP1S, RGL2, BCL11A, BUB1B-PAK6, TENT4A, ZEB1, KCNC2, IRS2, RANBP3, MAPT, CUX1, STK32C, PHACTR4, CASKIN2, KAT2A, BCL3, FOXA3, MORC2, PPP1R26, EPOP, FAM90A26, PRRC2A, OXR1, USP31, GP1BA, ARHGEF25, NES, IRS4, GAS2L2, USP14, SRRM2, ANKS1B, CENPV, COL14A1, SNCAIP, P2RY2, PRMT2IP, INPPL1, CRCT1, NAF1, AMOT, ARID2, EP400, PKN3, GATA2, COL6A6, DPYD, TEAD2, ARID4B, NACA, CEBPA, UBL7, PRKAG2, CIC, INPP5J, WIPF1, NCOR2, CBLB, IER5L, SHANK1, GARIN3, SEM1, HUWE1, ZBED3, KCNQ4, TMEM74, WNT6, TRRAP, EPB41L1, AEBP2, NBEAL2, WHRN, DOCK1, ZMYND15, TFE3, FAM117A, MYO18B, TRIL, EPN1, PABIR2, TRIM46, CABP4, E2F1, MSS51, IRAG1, NAV1, FAM110D, TPR, ZNF469, ARHGAP4, PDSS1, POU2F1, TBC1D4, SLAIN2, FPGT-TNNI3K, PRR12, POU4F2, BPTF, PACS2, LSP1, ASIC3, UBQLN4, JPH3, SCML4, KNDC1, PERM1, MICAL3, BTBD18, KLF4, EHHADH, FHIP1B, GLIS2, CENPA, ANKS6, ATXN7, ZNF831, LMTK1, C6orf132, SLC6A13, NCOA3, LTBP4, MPRIP, BIN2, TLE2, TTC9B, NFRKB, RAD9A, FYTTD1, NR4A2, ZNF532, TNFRSF10C, PXK, ZNF526, RHOBTB2, CRY2, INO80, COP1, TNK2, KDM4D, ARID3A, H1-10, SRRM3, TNS1, PDLIM7, PRDM2, ADAMTS7, LRRC37A, COL4A3, CPEB1, YBX2, STRC, TMEM245, ATOSB, SCAF1, UBAP2L, BLNK, OTOG, DCAF10, SYN1, OGFR, SCARF2, SEC24B, FAM110A, COL11A1, ALPK3, ATP2B1, WNK3, DMWD, EGR4, UVSSA, PHF21B, EFNB2, ZNF335, NUP214, MARCO, CDIP1, RLIM, ATOH8, ARMH4, NR2F1, EVL, KMT2B, NKX1-2, HMGXB3, SGIP1, ACD, STON1, ADAMTS4, NUTM2G, RIMBP3, RIMBP3C, MUC12, COL4A2, ANKHD1-EIF4EBP3, CACNA1A, MYO15A, RAB11FIP1, NKX6-1, SAMD1, FIGNL2, USP37, SMPD4, ZNF142, WNK4, RIPK3, SLFN5, LRRC37A2, PCGF2, CDX1, SH3KBP1, ARHGAP44, RIMBP3B, WNK1, UBE4B, SRRM1, GPR179, NEUROG2, ATXN2, PRR19, MYC, ZMAT4, NUMB, PRRG2, AGAP2, HR, FUT4, PPP1R37, CLPTM1, CBARP, NPIPB9, LAMP1, INSM2, NUTM2F, H1-4, TLK1, TAF3, NPIPB7, SMTN, ZNF205, CRB2, TNRC18, ZZEF1, KANSL3, CDCA4, ARHGAP33, TMEM278, NFATC2IP, LMNB2, TRPC1, HIVEP2, FYCO1, AJM1, TAMALIN, WWC3, TBC1D10B, DIDO1, CIZ1, TEF, TBC1D9B, RTN1, SRCAP, ASCL2, ANKRD34A, MUC4, GAS2, PRDM6, SYNPO2L, MYO16, ASPSCR1, PDZD2, AMHR2, COL12A1, MAMSTR, MAP1B, BCOR, BCLAF1, RREB1, SREBF1, NHSL1, SCYL1, COL4A1, ZIC1, ZNF362

Column: 41598_2017_5960_MOESM3_ESM.xlsx-Supplementary_Table_3-Unnamed_53
Caption: kinase substrates from PhosphoSitePlus6, we generated high, medium and low stringency consensus motifs for **3**  Supplementary Table 3
Genes (346): ANO8, PHF13, MYO5C, FRY, HEXIM2, FNIP1, IL17RA, NUDT7, PSEN2, ARHGAP39, PLXNA2, H2AB2, TJP1, S100PBP, INPPL1, PEF1, PAK1, PCDHGB7, CARD11, RASA2, MICAL2, NUTM2E, CTC1, C1orf74, TCF12, ARHGAP8, TOX, PAK2, MPZ, CIC, SORBS1, CREM, SLC12A9, LAMA5, SLC5A3, POM121, SEMA6A, DYSF, DCHS1, PRR5-ARHGAP8, MAP3K1, ZDHHC5, CCDC87, KLF6, HMGA2, CDC42BPG, SPATA31G1, RD3, BCL2L12, DICER1, UBN2, THADA, NCKAP5L, SOX5, MEIOSIN, PODXL, FCHSD2, UGT8, LIN9, FAT2, PODXL2, ANKRD52, CEACAM16, MPRIP, KBTBD12, AGAP2, DDX43, SIGLEC1, PLEKHG3, REXO1, NFE2L2, SLITRK3, CPEB4, TCIRG1, TBX18, NEB, CASKIN1, RASL11B, PRMT2IP, ANKRA2, MAML3, POLH, EIF4G1, TUBG1, ASIC3, PCARE, PKD1L2, C2orf81, ESR1, DNAJC13, TRIP4, TEX2, GFRA3, ZNF467, NXPE3, OR7E24, MICAL1, BCOR, RIMBP3C, SCN8A, LTAP1, TUBG2, PLXNA4, PDZD2, TASOR, PTCH1, ARAF, PPP1R13B, LDLRAD2, BIVM-ERCC5, PLAGL1, HNRNPUL1, MAP3K12, ATF1, NLK, DNAH3, LMAN2L, UCN2, PHF21B, JUND, SPEG, PROB1, FBXL13, TLR8, PTPRK, ADRA1D, FOXE1, GLI2, USP1, HPD, CABLES1, RB1, TRIM13, L3MBTL2, TEAD3, CAMK2A, RAB14, PITPNM1, PTPN23, ELL2, CCSER2, TTBK1, LHX5, SHANK3, MUC5B, FOXI2, DEFB129, ZCCHC2, NBR1, CRB2, NOL8, GAS2, TTLL7, CTNND2, BCAS3, CPEB3, PAK3, ARHGEF40, FNIP2, RSPH4A, HIVEP2, CPLANE1, GON4L, PTEN, MIDN, PLCD3, KCTD17, SPATA31A3, AGGF1, DDX53, PHLDB2, ZC3H3, PCED1B, PPP1R26, C16orf46, MANSC4, ZMYM2, TUT1, GUCY1A2, SPATA31A7, PLK2, RCOR2, GMIP, PLEKHG1, COL8A2, NEK4, KCNH4, WDR91, KMT2D, PIGN, MELK, CAMK2D, ABCB6, SOWAHA, RSPH3, HDC, TFCP2, RALGAPA2, H2AB1, ADAMTS12, ITPK1, TMEM79, RIMBP3, PCDHGB1, PSRC1, SCRT1, BAG3, CSMD3, NACAD, OR10V1, THRAP3, AHCTF1, ATP10B, KLF7, NUTM2A, RNF215, ACER3, KIF2B, AGFG1, NKTR, SOX6, FNDC4, JUN, TMEM245, OTOP2, NEO1, CCP110, BRCA1, CELSR3, CDHR3, CADPS2, ZNF469, FRYL, GIMAP6, SERPINE2, RMDN1, OR5AU1, TNIP1, SPATA31A6, CREB1, CRB1, DDX5, OR2A1, LRRC8B, VPS50, BDP1, FMNL1, ZEB1, DGKK, MT-ND2, CNTRL, SRP72, RFX5, ABHD11, MRC2, SHF, PPP1R10, GNS, CLEC4D, MROH1, LMOD2, LRIG1, POU2F1, RIMBP3B, WIPF1, WIPF2, PLEKHN1, LTK, PRR36, CHERP, IGSF9B, DCAF16, POLR2A, PGAP6, ZSCAN5B, ZSCAN5C, WFIKKN1, STARD9, MKRN2, EIF4ENIF1, ADRB1, MGA, RUSC2, LIMD1, POM121C, DPY19L4, GORASP1, SLC9D1, MLLT6, PDE9A, EGR4, NFATC4, TMEM161A, CCDC102A, NUTM2B, NES, UBN1, TROAP, ANGPTL3, COL10A1, CELSR1, PRDM2, NUTM2D, TOX2, CEBPB, ATXN2, NAV2, TGFB1I1, STAC, GABRB2, RANBP10, CAMK2G, SPATA31A1, PYGO2, ZSCAN5A, TEX44, BATF2, SPATA31A5, ANKRD12, ZBTB5, C11orf98, ACVR2B, YY1AP1, ESCO2, SRRM2, TBC1D16, NRXN3, PRDM7, HJURP, ACVR2A, SCUBE2, PPP4R2, COLQ, NEBL, PLXNA1, SOHLH2, SSTR1, SOX13, CAMK2B, NPDC1, PKP4, PRRC2C, SRRM1, BIVM, UBE4B, PHLDB1

Column: 41598_2017_5960_MOESM3_ESM.xlsx-Supplementary_Table_3-Unnamed_54
Caption: kinase substrates from PhosphoSitePlus6, we generated high, medium and low stringency consensus motifs for **3**  Supplementary Table 3
Genes (66): LAMP1, BRSK1, TRPC1, NCCRP1, MTUS2, PHF21B, RTN1, RLIM, COL27A1, FSAF1, SCAF1, HIVEP2, ERF, NR4A3, AMH, CADPS, KLHL1, RTTN, SRRM2, RFLNA, NPIPB8, ATOH8, FBRS, KLRG2, BSN, NPIPB6, EMSY, COP1, NPIPB7, POM121, PALLD, ZNF318, RNPS1, TEX2, SSTR1, FBLN5, SLC9A2, TNFRSF21, LRRK1, PRDM2, TNNI3K, KIAA1217, MYPOP, KMT2D, ARID4B, ZRANB2, EIF4G1, MYO16, ICE1, SYMPK, REXO1, NPIPB9, ZC3H4, KRABD3, SRRM4, TP53BP1, SREK1, JMY, PARVB, TMEM201, FAM149B1, WIPF3, ZEB1, RANBP10, MAP2, FPGT-TNNI3K

Column: 41598_2017_5960_MOESM3_ESM.xlsx-Supplementary_Table_3-Unnamed_55
Caption: kinase substrates from PhosphoSitePlus6, we generated high, medium and low stringency consensus motifs for **3**  Supplementary Table 3
Genes (402): CENPA, MYO16, CDT1, FMN1, MED13L, PLCE1, NPIPB7, XRCC1, DISP2, TAF3, TULP1, UBL7, REXO1, UBAP2L, RRP1B, BCLAF1, KSR2, ASAP3, SLC2A4RG, WNK4, MTA3, MMP11, E2F3, CREBBP, BSN, MUC5B, KMT2B, CCNL2, SPPL2B, PHLDB2, MCTP1, P2RY2, BICDL2, DBX1, TBC1D4, EBF2, HOXB3, POLR2A, TLE2, USP31, CHIC1, GAS2, FUT4, MAST2, SOX18, BCL11A, LAMP1, CDCA4, TNK1, SYMPK, PLA2G3, SPACA7, NYAP2, MLXIPL, CACNA1C, LRRK1, SLC35A4, XIRP2, MYC, DIDO1, KRTAP4-16, PHRF1, KLF16, APC, MORC2, RLIM, TJP3, TICAM1, SYNE1, SRRM1, MAP7D1, DDN, AMPH, SIX2, ARHGAP33, SHANK1, TEX2, SEZ6L2, SUCO, MRPL52, ZNF532, XKR4, CELSR1, ARID4B, C10orf71, GAS2L2, TRIP12, MAST3, H1-2, HCFC1, SYDE1, ZNF318, SMC5, PRDM2, PRR33, CBFA2T3, PPP1R18, HCN4, INSM2, PRR36, FAM117A, NRXN2, DENND2A, CAVIN3, PDZD4, SRRM4, KMT5C, HES2, ZNF503, KMT2A, CCDC39, TBX5, CDKN2AIP, MAP3K11, STRN4, NUP214, TNKS, CNGB1, MLXIP, GRID2IP, KNDC1, UBE4B, PCYT1B, FAM53A, PERM1, CIC, FAM219B, TPRN, TACR3, ARHGAP8, SH3BP2, ZC3H12A, ZC3H18, ARHGEF18, KSR1, TCEA3, DST, SH3BP1, TBC1D9B, RPL14, PRRC2A, ZBTB4, TRIOBP, KANK2, PPFIA2, SPATA6L, SNX33, TBX15, NPIPB8, JPH4, WIPF3, LMTK3, MCRIP1, GARIN5B, DGKK, PRDM6, PWWP2A, PACS2, RNF167, ARHGAP4, MICAL3, ING1, AP2A1, ZIC1, ZC3H4, RNPS1, SETD1A, PEAK1, CCDC97, SORBS2, HOXC4, RIN2, PALLD, FOXF2, CD46, TMEM131, DOCK1, PARVA, PRR12, PCBP4, LMOD1, AHCTF1, CCDC74B, SSTR1, STAC, POU2F1, ACD, AEBP2, KLHL1, ZEB1, H1-4, DAB1, NPIPB6, PODXL, TEF, BCL3, SYNPO2L, SRSF7, BUB1B-PAK6, PPFIA3, STON1, CABP4, SELENOV, FBXO41, SSC5D, PRP4K, SRCIN1, SNAI1, KIFC2, EPN1, BCL2L12, CBLB, MYPOP, SIGLEC10, EGR4, LBR, BAG3, ZFP36L2, IRX1, SPATA18, PPP4R3A, DNM1, MYO15A, GLIS2, XIRP1, EMSY, ADRM1, WWC3, FMNL1, EIF4G1, KCNC2, TRARG1, SCAF1, MAPT, MICALL2, KRABD3, POM121, RTN4, CAMTA2, ZNF526, ZMAT4, PRC1, VRK3, TNS1, SLX4, NCOR2, MED13, WNK3, MAP2, PLEKHA6, ASTN2, RAI14, ZFPM1, INTS3, RREB1, MLLT10, SON, PLPP6, ELOA2, MTRR, ZNF687, ADAMTS4, TGFBR3L, NHSL1, CACNB2, AP2A2, GPR137, THAP4, USP6, NPIPB9, PPP1R26, SRCAP, MAP1B, JMY, FARP2, LMOD2, BAHCC1, KAT6B, KLF4, SORBS3, PLEKHG5, HS3ST4, IER5L, HMGXB3, ICE1, SNTG2, SAMD1, CEBPA, ADRB1, CACTIN, TSC2, ZBTB45, CRB2, DNM2, WIPF1, PCLO, RHOBTB2, DENND2B, ASIC3, KIF21A, COL27A1, NR4A3, RPAP1, RUSC2, EPOP, SFPQ, ZNF750, USP36, CEP135, ACR, ZNF469, LTBP4, SMTN, ANKRD13B, TRIL, KDM4D, CDCA5, ASAP2, SORCS2, RAPH1, C9orf40, TACC2, USP32, TEX14, VPS37D, PARVB, CCDC74A, PRR5-ARHGAP8, KHNYN, SLC7A4, TTBK1, ZBTB2, TNFRSF10C, MIXL1, PHF21B, AMMECR1, PRAG1, DCAF10, CCDC174, RNF157, KAT2A, ANKS6, CCDC177, CD248, GGN, IQSEC1, BEGAIN, ARHGEF15, ZRANB2, CCDC78, PIK3C2B, SRRM2, ATXN2, SSH1, POC5, ZIC5, CACNA1H, TANC2, OTOG, NFATC4, FMN2, GPR162, DNM3, NCCRP1, TAGAP, CIPC, SIRT2, MRC2, EIF3F, SATB2, COP1, UBAP1L, TAMALIN, INPP5J, DACT3, TRPC1, SALL3, SCYL2, KCNK15, MGA, MYLK, RABL6, UTF1, TEAD2, LHX8, BPTF, AFF4, MAMSTR, BAZ2B, LRFN1, TCEAL1, B4GALNT4, NACA, AGAP2, SHANK3, SNCAIP, TOGARAM1, ZNF48, PPP1R37, ITGA3, MICALL1, ANO8

Column: 41598_2017_5960_MOESM3_ESM.xlsx-Supplementary_Table_3-Unnamed_56
Caption: kinase substrates from PhosphoSitePlus6, we generated high, medium and low stringency consensus motifs for **3**  Supplementary Table 3
Genes (109): WNK4, TTBK2, SLX4, SHANK3, INO80, MIDN, MPRIP, SIN3A, ZFP36L2, KIAA1671, NKX1-2, STON1, TEX2, KIAA1217, P2RY2, TRIO, KLHL1, IRAG1, SASH1, MLLT10, RIMBP3, EIF4G1, INSM2, SMTN, RUSC1, CD68, TNKS, KMT2B, TMEM245, HCN4, GATA6, PCDH15, PALLD, BCLAF1, NUTM2G, PHF8, MYO18B, PPP1R37, APC, RB1, LBR, CAMK2B, PRSS41, GRIK4, NUTM2F, ZC3H18, GRID2IP, CIPC, PLEKHN1, SHANK1, RPRD2, SCAF1, HIVEP2, LMNA, TOGARAM2, BRSK1, SMPD4, NCCRP1, PRR36, FAM110A, CAMTA2, SYNPO2L, DOCK6, ZNF335, KIF21A, CDH6, EMSY, ZNF318, SNAI1, SRRM2, MAST3, TEPSIN, PKN3, CDC42BPA, RUNX3, PRDM2, ACR, RIMBP3B, SORCS2, DGKK, TNFRSF21, RTN1, ICE1, RLIM, TMEM201, AGGF1, SMTNL2, GAS2L2, SSTR1, RGL3, FOXM1, GAS2, POM121, TANC2, RIMBP3C, BSN, MUC16, MAP3K11, ARID4B, RAB11FIP1, CHD4, PODXL, ZC3H4, SRRM1, NR4A3, EPB41L1, GAB1, TANC1, RNPS1

Column: 41598_2017_5960_MOESM3_ESM.xlsx-Supplementary_Table_3-Unnamed_57
Caption: kinase substrates from PhosphoSitePlus6, we generated high, medium and low stringency consensus motifs for **3**  Supplementary Table 3
Genes (670): ARID2, SLC39A6, MAGEC1, REXO1, TMEM121B, RLIM, KANK2, ZIC5, SLC24A1, OTOG, SH2D3C, DSG2, UBN1, ITPKA, BLTP1, CBX2, BRWD3, NTSR2, NCCRP1, TNNI3K, PRICKLE3, NR1D1, OLIG1, USP24, E2F4, ZFR2, PQBP1, PRRC2C, PIAS2, ZC3H18, TLE2, SLC39A1, WNK2, CFAP100, N4BP3, ABLIM2, SCAF1, CCSER1, SP8, ZNF703, ABLIM1, UTY, ATXN7L1, BAIAP2L2, PDZD2, NFIL3, CD68, TENT4A, SYN1, BRD3, SPRED3, EEFSEC, KIF13B, PLEKHA6, ATF6B, ECI2, IMPG2, POLR2A, NR4A3, FAM193B, SHANK1, KIF2A, KMT2B, CDC25B, DYRK1A, SCML4, NHSL1, TIRAP, PAK6, HMGXB3, OTX1, SALL3, PCIF1, ADRB1, COL12A1, XRCC1, EEF2K, HIVEP1, MUC3A, RBL2, GLCCI1, CAMTA2, SGIP1, E2F1, TNRC18, VWCE, FYCO1, DACH1, NBEAL2, WNK1, ZNF609, RFLNB, ANKRD36, ANKHD1-EIF4EBP3, SSC5D, MAFA, PLEKHG3, CCNT1, NAF1, HTT, ACAP3, MAGEE1, MCM4, CDKL5, C11orf24, MAGEA8, MAP3K12, BIN2, PXK, FAP, SERTAD4, POU2F1, KAT5, IRS1, DMXL2, MYO15A, DOCK6, NPAS1, IGF2BP2, PLEKHG2, ATP8A2, NCKAP5L, POM121, ARHGAP33, SH3PXD2A, BCLAF1, EIF4G1, RANBP10, SLA2, PARP8, ENTREP2, HEG1, CCDC102A, KLRG2, TEF, PAX8, CDCA5, SORBS2, MUC5B, ZNF592, UBE2E1, LRRK1, ZNF777, SERAC1, ZIC1, BICC1, SAMD4A, USP8, TANC1, NHSL2, CARD14, GOLGA3, MAST3, TMEM40, SETD1B, GGN, EMSY, FHIP1B, MICAL3, CASKIN1, ARL6IP4, BDP1, MAMSTR, SOHLH1, SPTA1, GAREM2, SIRT3, TULP4, BPIFB3, DOP1B, ARHGAP23, OLIG2, TNFRSF21, PHF23, JMJD6, PATJ, ZFHX2, PRR11, NOLC1, LZTS2, PPIP5K1, RBM20, JCAD, CRACDL, CCNT2, BAHCC1, PRG4, ZBTB2, CNKSR1, BRD4, SACK1C, SPEG, PRR36, NFATC3, GRB10, QSER1, NUP214, PCLO, GTF3A, PDE12, ANKRD36C, SSTR1, TRPC1, SLC6A9, LHX8, NFATC4, HIRIP3, DAXX, TNIK, TNS1, C11orf42, SHLD1, ITSN2, SSRP1, CRB2, INPP5F, NAP1L3, ARID4B, SIPA1L1, HSPG2, CWC22, BRSK1, RNPS1, CUL4B, TBC1D2B, APC, PLEKHG5, POU6F2, CREBZF, ATXN2, ZNF512B, OXER1, ZNF526, VWC2, PPP1R37, FOXC1, MUC12, TNK1, CBFA2T2, SALL1, PPRC1, UNK, FARP2, WASL, CAMKK2, RP1, ZIC2, GP6, DUSP7, HOXA11, BSN, MUC19, NBEA, MEX3B, CFAP47, ANKS6, HEY2, DCAF5, BLVRB, DENND2B, SGCZ, DYRK1B, LSR, PPP1R13B, SLCO4C1, TSC22D1, ENDOD1, AGBL5, MICAL2, PHLPP2, HS3ST4, SP110, PWWP2A, ZCCHC8, BCL6B, ICE1, ZC3H4, CFAP97, HNRNPDL, SLC5A6, ZNRF1, PRDM6, ANO8, HOXB3, HERC1, CEP170B, PLA2G3, SOCS1, RGL3, MUC3B, ARHGEF5, CREG1, SNX33, PPP1R12A, PCED1B, MEX3A, C16orf82, MMP3, USP35, MCM2, MDN1, ABCF1, DEFB126, PLEKHG4B, CACTIN, AJM1, RUBCNL, GGA3, KLHL1, NKX6-1, TAF6, SNAP91, MTUS2, KLF12, IKZF5, DVL1, EDC4, SNCAIP, MLLT3, C4orf46, KSR2, FAM170B, AKAP6, CEP72, AMMECR1, CXXC1, MUC2, TNKS2, TCF3, TRIOBP, CBR3, GRID1, ZCCHC10, RTN2, MIDN, LURAP1L, GRID2IP, SPN, PAN3, SMTN, EPS8, RHBDF1, TIGD3, EXD3, UBL7, HUWE1, NAV3, PI4KA, CERKL, SYMPK, WDR81, ZNF550, MEGF8, ZNF541, FAM133B, CHIC1, TMEM171, PLPP6, FNIP2, ASH1L, PEX16, KMT2A, CRTC1, SLC7A4, TLE3, IL21R, AREG, SH3BP1, CDC42EP1, ZIC3, MBD6, ACAN, CLASRP, WIPF1, CBR1, POLQ, DOCK7, UBAP2L, FCHO2, SOX11, DSCAML1, AHDC1, NR5A1, NEDD4L, MESP1, SPACA3, CENPF, TSHZ1, FNBP4, SCN3B, KRT16, DAB2, BTBD1, CUX2, AMER1, IRX4, NDRG2, TFAP2D, IRF9, AMOT, ZNF583, KNDC1, DMP1, ZFHX4, ZFC3H1, SYN2, SKIDA1, MEIOSIN, DLC1, EPX, BTG4, RNF126, SUPT20H, SLFN12L, NFE2L1, BAZ2B, COP1, HECTD4, KIAA1671, CHRNB4, MCM3AP, HNRNPUL1, DMD, ANKRD6, MAPK11, SRRM4, EFS, SHE, SMPD4, EIF5, NKX1-1, FPGT-TNNI3K, PDLIM2, KLF4, BCL11A, MAST4, SMTNL1, PNN, ZFPM2, KIF21A, ARR3, CCNE1, EMD, RTL8C, YLPM1, ZBTB22, TDRD3, IRF2BPL, AMBRA1, CHD1, EP400, SNAI1, KMT2D, USP31, RAI1, NR4A1, PREX1, LOXHD1, AFF3, MUC5AC, EPS15, C19orf47, SCAF8, TBC1D25, MAP3K1, MAST2, SASH1, CGB1, ARID1B, HELZ, PLEKHA5, CELSR3, MBTPS2, ASAP3, KSR1, KRABD3, ARHGEF15, CBX8, CDSN, SREBF1, NBEAL1, PRDM2, KLF16, PHF21B, INTS1, TTC14, TFEB, SRRM2, ANKRD17, MUC16, DYNC1LI1, MNT, DGKK, CRTC2, CIC, DENND2A, YEATS2, ZNF574, AP2A2, TMUB1, ROPN1L, ESPN, NEO1, EGR1, MAGEA10, ZNF362, NUFIP2, HAPSTR1, CCDC177, TEAD4, PLEKHO2, RAP1GAP2, SRCAP, RP1L1, BRPF1, UBR4, ARID1A, FCGBP, SMAGP, MCTP1, HIRA, UBE2O, KDM6B, SON, NCKAP5, ZFP36, PLCB3, TEX2, MED13L, PPP1R15A, SRP72, CRYAB, PRRX2, KDM5A, ADRA1B, SYNPO, PLEC, GLI4, NYAP2, VPS35L, ASXL1, TMC3, MPRIP, RANBP2, TRAPPC12, SOX2, KCNH2, CGB7, TNS2, PRKAG2, DBF4B, OGFR, SH3TC1, ZC3H3, NXF1, MAP3K10, GP1BA, FN1, MLLT6, FAM133A, FAM227B, POLRMT, SETD2, ZBTB3, STK32C, MUC7, MYO18A, KANK4, CIPC, ASXL3, REV3L, TMEM209, AKT1S1, SATB2, CHD9, AJAP1, EPHB6, GOLGA7B, HOXD10, TMEM245, KCNMA1, LMTK3, SRGAP2, LAMP1, TNKS, RARG, ZNF865, GALNT15, JMY, ATXN7, NRG2, PAX2, CASZ1, L3MBTL2, KCTD8, NACAD, DDIT4, ZEB1, ERF, UBXN7, KDM6A, HOXD13, CGB3, TMEM132E, GTF2IRD1, KLRB1, TBX5, OLFML2A, R3HDM2, PDZD7, ACIN1, NACC1, UBTF, DNAAF1, ATN1, PYCR2, RAF1, PRP4K, PPOX, SETD1A, ING3, MACF1, CDK5R2, PACS1, PPFIA2, POM121C, OXR1, WIPF3, SALL2, IL4R, SYN3, RARA, ANKHD1, NSD1, TSHZ3, HCLS1, ANKS3, HTR5A, ZBTB4, IRS2, ADCY4, PODXL, BAZ2A, HSPB7, TRIP12, KCNC2, STARD9, RPGRIP1L, ZNF503, INPP5J, CGB2, NEURL1B, AKAP8, SOX4, POU4F2, PPP1R18, BRD2, CHD8, CIRSR, WASHC1, HCN4, MCM10, SACS, LHX6, RHOBTB2, GBF1, BRDT, ZBTB9, BICRA, TBC1D9

Column: 41598_2017_5960_MOESM3_ESM.xlsx-Supplementary_Table_3-Unnamed_58
Caption: kinase substrates from PhosphoSitePlus6, we generated high, medium and low stringency consensus motifs for **3**  Supplementary Table 3
Genes (344): DNAH5, MGAT3, SLC22A2, NUCKS1, HIPK2, FRY, COL14A1, PPP4R2, CTNNBL1, TRMT1, OXGR1, NCOR2, PKP4, OSBPL10, STAB2, ABCB1, TFRC, ERF, ADGRB1, C10orf71, GJA9, ZNF541, ADAMTS19, BCAS3, MAP4K1, RUSC1, CHD9, ZNF618, MEAK7, MBD5, ZNF862, FAM89A, PCDHGA11, NKX2-6, DIDO1, TTLL2, HMGXB3, KCNK7, GALNT5, EP300, JMJD1C, HEATR5B, CACNA1C, UNC13C, TENT4A, HOXA2, BAG1, DHRS4L2, PCDHGA10, RNF213, STOX2, MCHR1, TMPO, ZFYVE26, BTNL9, SPHK2, SLC22A1, ATF4, DCBLD2, SLC12A1, PRDM15, FREM3, ASH1L, LAMP1, PPP2R3B, TRUB1, GTF2A2, TACC2, IL1RAPL2, DACT2, ABTB3, SETD2, RANBP9, SEM1, DYNC2H1, PRR14L, FPGT-TNNI3K, LARGE1, CDAN1, SLC36A1, FOXO1, DLAT, COIL, LAMC3, CCNH, DUSP15, PDLIM4, PIP5K1A, PASK, SACK1C, SPSB3, KALRN, SRCAP, SLC5A7, HSD11B2, SEC31B, LRRC8B, TSC2, ADAM15, PCDHGA6, TRIM71, ABCD3, SLC17A9, LRFN2, SBNO1, CAB39, H3-5, ABCA3, CDC5L, CHTOP, PTPRZ1, UGGT1, SLC9A4, PCDHGA2, EEF2K, PIAS3, SPMIP7, HCFC1, H3-4, RYR3, CDC42BPB, NUP35, FSIP2, EPPK1, MSL1, TCEAL1, C1QTNF6, PITX2, CHD7, ARAP2, ZNF106, LAMA3, TYK2, BEST3, HAUS6, PTPRC, ANKFN1, BTBD6, PURG, LRRC4, KBTBD3, LRRC9, LAX1, ARHGAP24, NCAM1, MARK3, NWD2, DNAH17, DSP, PHF3, LOC102724197, HOXD10, SCYL2, CXorf66, STRN4, CAMK1G, RBBP8NL, MGA, PLEKHG2, PCDHGA5, EPN2, LRRFIP2, MUC19, CUL7, SLAMF6, ZMYM2, GPCPD1, NSUN7, CLEC16A, MYOCD, CCDC50, IGFLR1, ZNF296, KIF18B, STAT3, ASAP1, CFAP263, EPG5, SMAD1, GDAP1L1, FNDC4, MUC6, TLE4, ICE1, ASXL3, RBMS2, DHRS4, MYOF, FAM90A22, DMP1, SENP6, SH3D19, ANKRD52, SLC4A11, TRAPPC8, BSN, ABCA1, PEAK1, BMPR2, H3-7, ZC2HC1C, CACHD1, DCHS1, CIMAP1A, CEP170B, KIF18A, ABCC3, GTSE1, PTPRA, PCDHGA3, NUP214, TCF4, KMT2D, ARHGEF18, WFIKKN1, PPP1R15B, ZNF280A, CAB39L, MAMLD1, DNAH2, PTPRF, PARP10, H3-3A, TNK1, GPT2, ISLR2, LSP1, STAT1, LMOD2, GPHN, SPAG11A, SPCS2, DSEL, GRIN3A, VGF, SHLD2, CDKL5, CDC42BPA, RGL1, MMACHC, ULBP1, COPS2, SLC6A5, KCTD19, HOXD3, GPR179, PCDHGA9, ERP44, ENPP1, KLF10, TNKS, METTL17, PCDHGA4, TNFRSF13C, C9, PHLDB1, FAM131B, SCNN1B, FRMD4B, TLK2, MAP3K11, CDK5RAP2, ROBO1, EZHIP, APPBP2, OR10S1, DTX2, GRAMD1A, MAST1, C1orf116, MOCS1, ABCA2, MTBP, ARHGAP32, TNNI3K, PTPRS, MPDZ, FYB1, KCNC2, FAM151A, ATP2C2, PDZD2, MARK1, VPS13D, PODN, SYNJ2, KIAA1191, INTU, PLCG1, BRD10, SHISAL2A, ATP13A4, TRIP13, ABCA4, NOSTRIN, PCLO, DBN1, H3C1, MUC5B, BNC2, DNAAF8, SMAD3, ACACA, PHRF1, SYTL5, SLAIN2, TMEM255A, ZNF804B, SPATA31F1, BLTP3B, ABCA7, SLCO1B1, R3HDM2, IL16, DNMT1, ADAD2, QKI, APBA2, AUTS2, TACC1, RELL1, PCDHGA1, HIPK1, C10orf105, EXOC6B, INTS1, FRMPD3, ARSF, FLRT3, H3C15, HMG20A, E2F1, TSHZ1, PCARE, PHTF1, PIM1, RIPOR1, AFF4, SETD5, PAK1, LRRC18, TBC1D4, MYO10, ATP13A3

Column: 41598_2017_5960_MOESM3_ESM.xlsx-Supplementary_Table_3-Unnamed_59
Caption: kinase substrates from PhosphoSitePlus6, we generated high, medium and low stringency consensus motifs for **3**  Supplementary Table 3
Genes (78): BSN, DTX4, SSTR1, MTSS2, YLPM1, UNCX, PRDM2, GRID2IP, CCSER1, PODXL, ILF3, ATF5, ARHGAP17, ZRANB2, FSAF1, PRR36, SPRED3, FOXB1, CASKIN1, MEX3D, KDM6B, RCSD1, EIF4G1, MYOCD, STOX2, CUBN, TNNI3K, SPI1, POM121, HECTD4, ZC3H18, RANBP10, SRRM3, NKX2-4, FASTKD4, FPGT-TNNI3K, ZFP36L2, TTBK1, ACR, KLF16, CACNA1E, SORCS2, TNK2, POLR2A, CAMTA2, PALLD, FOXF2, POU6F2, SCAF1, PPP1R37, ZC3H4, STRN4, FMN2, ERVFC1, CBLL1, PIK3R2, PRKD2, ASAP2, MAP3K10, EVI5, TIGD5, C2CD5, EXD3, SMTN, PDLIM7, PRSS41, PER1, NCOR1, DBP, MYCBP2, SUPT5H, ZMIZ2, STON1, RBMXL3, CACNA1I, FYCO1, NUP43, IRF2BPL
